Paper: PMC4514843
Gene lists read by software from the paper's tables and supplementary files (Rummagene). Names were converted to human gene symbols, whatever the organism studied; row order is not kept.

Column: pone.0133482.s004.pdf-0-GENE
Caption: to be mTOR translational targets [33,34], and 50 possessed a TOP or TOP-like motif (**S3 Table**)  (PDF)  Click here for additional data file
Genes (50): CFAP36, COPS2, EEF1D, EEF2, EIF2A, EIF3E, EIF3F, EIF3H, EIF3M, GINM1, GMFB, IPO7, NAP1L1, NSA2, NT5C3A, PABPC1, RPL10A, RPL11, RPL12, RPL14, RPL15, RPL17, RPL23, RPL24, RPL26, RPL28, RPL29, RPL30, RPL35, RPL4, RPL5, RPL7A, RPLP1, RPLP2, RPS12, RPS13, RPS15A, RPS20, RPS21, RPS25, RPS3A, RPS6, RPS7, RPS9, RSL24D1, RTCA, RWDD1, RWDD2B, TLR3, TPT1
